Source: Rummagene, which extracts columns of genes from supplementary tables. Genes are given as human symbols even where the study used another organism, and not in the table's order.

Genes (736): ABAT ABCA9 ABCE1 ABCG1 ABHD12B ABTB3 ACADL ACP1 ACTB ADAM11 ADAM22 ADAMTS3 ADCK2 ADO ADRA2A ADSL AGPAT3 AHNAK AKIRIN1 AKR1C1 AKT3 ALDH5A1 ALDOA ANAPC1 ANAPC16 ANGPT2 ANKDD1A ANKRD26 ANKRD34C ANKRD6 AP5M1 APBB2 APH1B APLP2 AREL1 ARHGEF17 ARID1A ARL15 ARL3 ARL5A ARL5C ARL8B ARL9 ARMC8 ARMCX1 ARMCX6 ARPC5 ARPIN ARPP19 ARPP21 ASPA ASPHD2 ASRGL1 ASTE1 ATF7IP2 ATG101 ATP5F1C ATP5MC3 ATP5PO ATP6V0B ATP6V1D ATRNL1 ATXN7L3B B3GALT6 B3GAT1 B3GNT2 BABAM1 BAD BAIAP2 BAIAP3 BANP BAZ2A BCAP29 BCL2L13 BEST1 BEX2 BHLHE41 BID BLCAP BLTP1 BRK1 BRPF3 BRWD1 BTBD1 BTF3L4 BZW1 C12orf76 C15orf61 C1orf115 C1orf52 C8orf33 C8orf34 CA10 CABYR CACNA2D2 CACNA2D3 CACNB1 CACNB3 CACYBP CALB1 CALM2 CALU CAMK4 CAPZA2 CARNMT1 CBX2 CCDC160 CCDC69 CCDC7 CCNC CCNG2 CCNL1 CD22 CD74 CDC34 CDC40 CDC42 CDC6 CDH6 CDIPT CDK10 CDK14 CDK17 CDK5R1 CDV3 CEACAM7 CEBPZOS CELF5 CENATAC CEP126 CEP15 CEP78 CERCAM CFAP96 CFL2 CHD4 CHM CHMP1B CISD2 CIT CLCA2 CLDN3 CLEC7A CLPTM1L CMC1 CNTNAP5 COG5 COL26A1 COMMD9 COP1 COX6C CPNE8 CREB5 CRTAP CSAD CSDE1 CSMD3 CSNK1A1 CSNK2A1 CSTF3 CTBP2 CTTNBP2NL CX3CL1 CXADR CYB5B CYP2E1 CYP46A1 CYREN CYTH2 DACT1 DBI DCAF11 DCAF8 DCUN1D5 DDOST DENND10 DENND3 DERL1 DIO2 DIRAS2 DKK3 DLC1 DLG5 DLGAP4 DLX2 DLX5 DNA2 DNAJA4 DNAJC14 DOCK6 DOK6 DPYSL4 DRC8 DRD3 EDEM3 EFNA5 EIF4E2 ELFN2 ELL2 EMC8 EMP1 ENC1 ENO1 ENTPD4 EP400 EPB41L1 EPHA3 EPRS1 ERCC1 ERLIN1 ESYT1 ETF1 EXOC7 FAM107B FAM114A1 FAM117B FAM120A FAM161A FAM161B FAM167A FAM170A FAM32A FBXO9 FDFT1 FDX1 FGFRL1 FHL1 FIGN FKBP1A FKBP5 FMNL3 FMO5 FOXA2 FOXL1 FOXP2 FPR2 FRMD5 FRRS1L FSCN1 FYN GALNT1 GALNT13 GALNT15 GALNT16 GALNTL5 GAS7 GCNT2 GEMIN2 GLCCI1 GNG4 GOLGB1 GOPC GOSR1 GPM6A GPM6B GPR26 GPSM1 GSPT1 GTF2F1 GTF2H3 H2BC12 H2BC4 H3-3B HBB HDAC9 HDGFL3 HDHD5 HES4 HEY1 HIF3A HIP1R HIPK2 HLA-E HMGCLL1 HMGCS1 HNRNPDL HOMER1 HOMER2 HPRT1 HPS1 HSBP1 HSD17B10 HSD17B12 HSD17B7 HSF4 HUWE1 IARS1 ICMT ID4 IFT56 IFT81 IFT88 IFTAP IGDCC4 IGF1 IL10RB IL13RA1 IL4R IL6ST ILF2 IMPG1 IQGAP3 ITFG1 ITGAX ITSN1 JADE1 JDP2 JOSD1 KANK4 KBTBD11 KCNB2 KCNC4 KCNH5 KCNJ3 KCNK13 KHNYN KIAA1217 KIAA1549 KIF21A KIF23 KIFBP KLF9 KLHDC3 KLHL9 KMT2A KNDC1 KYNU L2HGDH LAMA4 LAMTOR2 LCA5 LDHB LEMD2 LHFPL6 LOX LPCAT4 LPL LRIF1 LRP1 LRRC3C LRRC59 LRRCC1 LRRD1 LRRTM1 LYPLA1 MACF1 MAGEC3 MAOA MAP1A MAP2K3 MAP2K7 MAP3K20 MAP3K8 MAPK8 MAPK9 MAPKAP1 MAPKBP1 MAPRE2 MAVS MCF2L MCRIP1 MEF2D MEGF11 MESD MET MGAT4B MGP MIEF1 MIF4GD MKS1 MLXIP MMADHC MMD MMP8 MMUT MN1 MORN3 MROH1 MRPL39 MRPL4 MRPL44 MRPL57 MRPS12 MTCL2 MTMR12 MTNAP1 MTR MTRR MVB12B MYO16 MYO1B NALCN NDUFA10 NDUFB2 NDUFB4 NECTIN3 NEMF NETO2 NEURL1B NFIC NFIX NFKBIB NFKBIE NFX1 NHLH2 NIPAL2 NIPBL NIT1 NOC4L NOL4 NOP14 NPC1 NPL NR2F1 NREP NRG3 NSD2 NSFL1C NSL1 NSUN5 NUDCD1 NUP188 NUP62CL NUS1 NWD2 OAZ1 OGDHL OGT OLA1 OPALIN OPN3 OTUB2 OXTR PAAF1 PABPC3 PAICS PAK5 PAPOLA PAPOLG PARP6 PARVA PCDHA5 PDE11A PDE2A PDE4A PDE7B PDE8B PDK4 PDXK PER1 PFN2 PGM2L1 PGM3 PHACTR1 PHC2 PHF10 PHKA2 PHTF2 PID1 PIF1 PITPNM2 PKIG PLEC PLIN2 PLPP3 PLPPR4 PMEPA1 PMP2 PNISR PNPT1 POLR2E POP4 PPIA PPIG PPP2R2C PPP2R2D PPP2R5C PRDM10 PRDM5 PRDX6 PRKAB1 PRKAR1A PRKCD PRKCH PRKCI PRMT5 PRRC2C PRUNE2 PRXL2A PSMB3 PSMB4 PSMB5 PSME3 PTGR3 PTHLH PTPRA PTPRG PTPRK PTPRR PTRH1 R3HDM4 RAB18 RAB2A RAB40B RAB4A RAB7A RABEP1 RAD52 RADX RAMP1 RASL10A RASSF4 RBMS1 RBMS3 RBX1 RD3 REEP5 RETREG2 RGS1 RGS7 RGS7BP RHEBL1 RHOBTB2 RHOQ RIMS2 RNASE6 RNASEH2B RND1 RND2 RNF150 RORB RPE RPH3AL RPL23 RPL39 RPL4 RPL7 RPL7L1 RPS10 RPS25 RPS27L RSPH9 RTP3 RWDD2B S100A9 SAE1 SAMD4B SC5D SCFD1 SCG5 SEC11C SEC22A SEC22C SEC61G SELENOW SEMA4B SEMA4F SEPTIN6 SERINC3 SERTM1 SESTD1 SET SEZ6L SF3B1 SFRP2 SFSWAP SH3RF3 SH3YL1 SHLD2 SHROOM2 SIGMAR1 SIKE1 SKAP2 SLC16A6 SLC17A5 SLC22A9 SLC24A3 SLC25A1 SLC25A5 SLC25A6 SLC26A2 SLC2A13 SLC2A3 SLC2A4RG SLC30A4 SLC30A5 SLC35B4 SLC35E1 SLC39A6 SLC4A1AP SLC71A1 SLC7A5 SLC9A8 SLCO1A2 SLCO3A1 SLCO6A1 SMAD5 SMIM13 SNRPN SNX3 SORBS2 SOX2 SOX4 SP4 SPG21 SRPK1 SRPK2 SRR SRSF1 SRSF11 SSBP3 SSBP4 ST8SIA5 STARD3 STARD9 STK17A STK26 STK38L STK4 STK40 STMN4 STMP1 STX7 STXBP4 STYX STYXL2 SUPT4H1 SYNE1 TARS3 TATDN1 TATDN2 TBC1D5 TCFL5 TCIM TERF2 TET2 TGM2 THSD7A TIMM44 TIMP2 TIPE1 TIPRL TLE3 TMCC1 TMCC2 TMEFF2 TMEM108 TMEM132A TMEM132D TMEM185A TMEM35B TMEM59 TMOD2 TMSB10 TMTC4 TMX3 TNFAIP1 TNK2 TNPO2 TOB2 TOX3 TPBG TPM3 TPPP TPT1 TRIM9 TRNT1 TSC22D3 TSC22D4 TSPAN17 TSPAN32 TSR3 TTC19 TTL TUBB3 TUSC1 UBC UBR3 UBXN2B UCKL1 ULK2 UNC13B UNC5B UPF3A UQCC4 URM1 USB1 USP12 USP14 USP16 USP45 USP47 VAMP1 VAPB VEZT VPS13D VPS26C VPS54 VRK3 VSNL1 VTA1 VWA1 VWA8 VWF WASF2 WBP4 WDR46 WDR82 WIPF3 WNT7A YIPF5 YJEFN3 YWHAE YWHAG YWHAQ YWHAZ ZBTB20 ZBTB4 ZCCHC17 ZCCHC8 ZDHHC18 ZFP41 ZFP90 ZKSCAN1 ZMAT2 ZMPSTE24 ZMYND8 ZNF106 ZNF224 ZNF398 ZNF426 ZNF436 ZNF440 ZNF836 ZNF91 ZNRF1
Column: aging-16-205609-s009.xlsx-Sheet1-Unnamed_1

Paper: PMC10968712 (part 2 of 2)
